Paper: PMC11740391
Gene lists read by software from the paper's tables and supplementary files (Rummagene). Names were converted to human gene symbols, whatever the organism studied; row order is not kept.

Column: 13046_2025_3280_MOESM2_ESM.xlsx-Table_S4_Nanostring_metabolic-Supplementary_table_S4_Nanostring_human_metabolic_panel_The_raw_data_are_provided
Genes (763): A2M, AADAT, AANAT, ABCF1, ABL1, ACAA2, ACACA, ACACB, ACADL, ACAP2, ACAT1, ACAT2, ACMSD, ACOT12, ACOX1, ACSF3, ACY1, ADA, ADH1A, ADH1B, ADH1C, ADH4, ADH6, ADH7, ADK, ADORA2A, AFMID, AGK, AGXT, AGXT2, AK3, AKR1C4, AKT1, AKT1S1, AKT2, AKT3, ALDH2, ALDOA, ALDOB, ALOX12, ALOX15, ALOX5, AMDHD1, AMPD1, AMPD2, AMPD3, AOC1, AOC3, AOX1, AP2S1, APOA1, APOA2, APOA4, APOB, APOC2, APOC3, APOE, APOM, APRT, AR, ARF5, ARG1, ARID1A, ARID1B, ARID2, ARPC4, ASCL1, ASH1L, ASL, ASMT, ASNS, ASPA, ASPG, ASPNAT, ASS1, ATF4, ATF7, ATF7IP, ATG101, ATG2B, ATOX1, ATP5F1D, ATP5ME, ATP6V1F, ATXN7, BAD, BCL2, BCL2A1, BCL2L1, BHMT, BHMT2, BIRC3, BLK, BRAF, BRCA1, BRCA2, BRCC3, BRIP1, BTK, BUB1, BUB1B, CA12, CA9, CAB39, CACNA1A, CACNA1E, CACNB4, CACNG2, CACNG3, CACNG7, CAD, CARD11, CAT, CBL, CBR4, CCL13, CCL19, CCL4, CCL5, CCNA1, CCNA2, CCNB2, CCND1, CD14, CD163, CD180, CD19, CD209, CD244, CD247, CD27, CD274, CD276, CD28, CD36, CD3D, CD3E, CD3G, CD4, CD40LG, CD6, CD63, CD68, CD84, CD8A, CD8B, CDA, CDC20, CDCA5, CDCA8, CDK9, CEACAM3, CENPA, CHMP2A, CHMP6, CLOCK, CLSPN, CMKLR1, COG7, COL4A1, COL6A1, COL6A3, COPS6, COX14, COX4I1, COX5A, COX5B, COX6A1, COX6B1, COX7B, COX7C, COX8A, COXFA4, CPA3, CPS1, CPT1A, CREB3L3, CS, CSF3R, CTCF, CTLA4, CTPS1, CTSA, CTSD, CTSL, CTSS, CTSW, CTSZ, CXCL9, CXCR6, CYBB, CYP1A1, CYP1A2, CYP1B1, CYP4A11, CYP4A22, CYP8B1, D2HGDH, DAO, DCK, DDC, DEPTOR, DERA, DGLUCY, DGUOK, DHX16, DMGDH, DNAJC14, DTL, DUOX1, DUOX2, ECHS1, EDC3, EEA1, EFNA4, EGFR, EHHADH, EME1, ENO1, ENO3, EOMES, EPC1, ERCC6, ERN1, EXO1, EZH2, FABP5, FAH, FAHD1, FANCA, FANCD2, FANCI, FASLG, FASN, FBP1, FCAR, FCF1, FCRL2, FDX1, FDXR, FGF1, FH, FLT1, FLT3, FNIP1, FNIP2, FOLH1, FOLR1, FOLR3, FOXM1, FOXP3, FPR1, FTCD, G6PC1, G6PD, GABARAP, GAD1, GADL1, GAPDH, GAPDHS, GAPVD1, GART, GATM, GBA1, GCDH, GCK, GCLC, GDA, GLRX, GLS, GLS2, GLUD1, GLUL, GLYAT, GLYCTK, GMPR, GMPR2, GMPS, GNG12, GNLY, GNS, GOT1, GOT2, GPI, GPS1, GPT, GPX1, GPX4, GRAP2, GRIN1, GSK3B, GTSE1, GUSB, GYS2, GZMA, GZMB, GZMH, H6PD, HAAO, HACD2, HADH, HDC, HERC1, HEXA, HEXB, HIF1A, HIF3A, HJURP, HK1, HK2, HK3, HLA-A, HLA-C, HLA-DQA1, HLA-DRB1, HLA-E, HMOX1, HNF4A, HPD, HPRT1, HRAS, HSD11B1, HSD17B8, HSF1, HSF2, HSPA2, HSPA4, HSPE1, ICOS, IDH1, IDH2, IDH3A, IDH3B, IDH3G, IDNK, IDO1, IDO2, IFNG, IL10, IL2, IL21R, IL2RA, IL4, IL4I1, IL6, IL7, IMPDH1, IMPDH2, INMT, INSR, IRF1, IRF4, ITCH, ITGA1, ITGA11, ITGAM, ITGB1, ITGB2, ITGB5, ITK, JAK2, KANSL1, KAT6A, KDM3B, KEAP1, KIF2C, KIR3DL3, KLRB1, KLRD1, KLRK1, KMO, KMT2A, KMT2D, KMT2E, KPNA2, KRAS, KRT1, KYAT1, KYAT3, KYNU, L2HGDH, LAG3, LAMA4, LAMB1, LAMC1, LAMTOR2, LAMTOR4, LAMTOR5, LAT, LCK, LDHA, LDHB, LDHC, LEPR, LTA, LTA4H, LTB, LTC4S, LY86, LY96, MAP1LC3B, MAP2K1, MAP2K2, MAP2K3, MAP3K12, MAPDA, MAPK1, MAPK8, MAPK8IP1, MAPKAP1, MAPT, MAT1A, MAT2A, MCAT, ME2, MGST3, MKI67, MLST8, MLYCD, MPC1, MPC2, MPO, MRAS, MRPS5, MS4A1, MS4A2, MS4A4A, MSH2, MSRB2, MTF1, MTOR, MYB, MYBL1, MYBL2, MYC, MYCL, MYCN, MYD88, NAALAD2, NADK, NADK2, NAGLU, NCAPH, NCOA2, NCOR1, NCR1, NDC1, NDUFA1, NDUFA11, NDUFA12, NDUFA13, NDUFA2, NDUFA3, NDUFA6, NDUFA7, NDUFB1, NDUFB10, NDUFB11, NDUFB2, NDUFB4, NDUFB7, NDUFB8, NDUFS7, NDUFS8, NEDD8, NEU1, NFAT5, NFE2L2, NFKB1, NFKB2, NFS1, NGFR, NKG7, NME1, NME2, NOD2, NOS1, NOS2, NOS3, NOX1, NOX3, NOX4, NPM1, NPR1, NPR2, NQO1, NR2F1, NRAS, NRDE2, NRF1, NSD1, NT5E, NUP205, NUP62, OAT, OAZ1, ODC1, OGDH, OGDHL, OTC, PAH, PCK1, PCK2, PCLAF, PDCD1, PDCD1LG2, PDGFB, PDGFRB, PDHA1, PDK1, PDK2, PDK3, PDK4, PDP1, PDPK1, PEBP1, PEMT, PFKFB1, PFKL, PFKM, PGAM2, PGD, PGK1, PGM2, PHGDH, PIK3C2A, PIK3CA, PIK3CB, PIK3CD, PIK3R1, PIK3R2, PIK3R3, PIK3R4, PKLR, PKM, PLA2G15, PLCG1, PLK1, PNOC, PNP, POLE, POLR2A, PPARG, PPARGC1A, PPAT, PPM1A, PRDX1, PRDX5, PRF1, PRIM1, PRIM2, PRKAA1, PRKAA2, PRKAB1, PRKAB2, PRKAG1, PRKAG2, PRKCG, PRKN, PRODH2, PRPS1, PRR5, PSAT1, PSMA3, PSMA7, PSMB1, PSMB10, PSMB3, PSMC1, PSMD13, PSME2, PSPH, PTEN, PTGER4, PTGES, PTGS1, PTGS2, PTK2, PTK6, PTPN5, PTPRC, PUDP, PYCR1, PYCR2, PYCR3, RAD51, RAD51AP1, RANBP2, RB1CC1, RBBP5, RBKS, RBP4, RELA, REST, RGN, RICTOR, RIMKLA, RIMKLB, RPIA, RPL23, RPLP0, RPS6KA1, RPS6KB1, RPS6KB2, RPTOR, RRAGC, RRM1, RRM2, RUNX1, RUNX2, S100A1, S100A12, SAP130, SCD, SDHA, SDHB, SDHC, SDS, SDSL, SEC13, SELENOK, SEM1, SERINC1, SERINC2, SERINC3, SERINC5, SH2D1A, SHMT1, SHMT2, SIGLEC5, SLC16A1, SLC16A11, SLC16A13, SLC16A2, SLC16A3, SLC16A6, SLC16A7, SLC16A8, SLC1A5, SLC25A1, SLC27A1, SLC2A1, SLC2A14, SLC2A3, SLC2A5, SLC2A6, SLC2A8, SLC3A1, SLC3A2, SLC6A12, SLC6A18, SLC6A19, SLC7A11, SLC7A5, SLC7A9, SMAD2, SMAD3, SMAD4, SNF8, SOD1, SOD2, SOD3, SOS1, SOS2, SOX2, SPIB, SQSTM1, SREBF1, SREBF2, SRM, SRR, STAM2, STAT1, STAT3, STAT5A, STAT6, STK11, STK11IP, STK3, TALDO1, TBC1D10B, TBK1, TBP, TBX21, TBXAS1, TCL1A, TDO2, TECR, TELO2, TET2, TF, TFAM, TFRC, TH, THBS1, THBS2, TIGAR, TIGIT, TIMELESS, TK1, TK2, TKT, TLK2, TLR10, TLR2, TLR4, TLR7, TNF, TNFRSF17, TNFRSF4, TP53, TP63, TPH1, TPR, TPX2, TRAF1, TRAF6, TRAT1, TTPA, TTR, TXN, TXN2, TXNRD1, TYMP, TYMS, UBB, UBE2C, UBE2T, UCK1, UCK2, UCKL1, UMPS, UPP1, UPP2, UQCR10, UQCR11, UQCRQ, USP39, USP8, VEGFA, VHL, VPS28, WASHC4, WDR45, WNT1, WNT2, WRN, XDH, XRCC2, YWHAZ, ZAP70, ZNF100, ZNF136, ZNF253, ZNF254, ZNF43, ZNF610, ZNF675, ZNF682, ZNF708, ZNF85, ZNF91, ZNF93
